Source: Rummagene, which extracts columns of genes from supplementary tables. Genes are given as human symbols even where the study used another organism, and not in the table's order.

Genes (16): PDCD1, FOXP3, CD8A, GZMH, GNLY, CCL5, GZMA, GZMB, PRF1, IFNG, TBX21, CXCL9, STAT1, CD8B, IRF1, CTLA4
Column: cir-22-0283_supplementary_figures_suppsf1-sf6.pdf-2-Unnamed_2
Caption: Supplementary Figures S1-S6  Click here for additional data file

Genes (95): PIP, ANXA1, CDK1, SNCG, SAA2, STEAP1, APOL1, MAD2L1, C1S, IFI27, EREG, APOE, KLK6, IRF1, APOC1, CTSL, AREG, DUSP2, PLAU, COL6A1, CDA, RHOF, PSMB9, RARRES1, GBP2, KRT17, G0S2, WARS1, PLAUR, CD68, FCER1G, MAFB, IFIT3, DCBLD2, VAMP5, PRSS3, TNFAIP3, FGFBP1, HLA-DRA, SOD2, H2AC8, CCL4, IL32, CARD16, C1QB, UBE2C, FABP5, GGH, LAMC2, CCL20, EMP3, SRGN, SAA1, BIRC5, COXFA4L3, GNLY, PLAAT4, TNFAIP2, LGALS1, CDKN3, CCL2, LIMD2, CAV1, C19orf33, SPRR1B, C1QA, ISG15, HLA-DRB5, SACK1A, S100A8, TMEM45A, NTS, COTL1, GPNMB, S100A2, SLC6A14, MT2A, CDKN2A, KRT6A, SERPING1, S100A9, RHOV, TGM2, IL20RB, TGFBI, HMGA1, SOCS1, TYMP, BIRC3, C1R, DEFB1, SOCS3, TYROBP, CHI3L1, LY6D
Column: cir-22-0283_supplementary_tables_suppst1-st16.xlsx-Supplementary_Table_1-GSE131907_Inflamed
Caption: Supplementary Tables S1-S16  Click here for additional data file

Genes (93): IFIT3, C1QA, CASP1, GBP2, KRT16, REG1B, KRT6A, TYROBP, PMAIP1, SAA1, OAS2, ICAM1, CD52, IRF1, PPBP, CCL4, MUC5AC, CCDC80, MAFB, PLAAT4, APOC1, TFF2, COL6A1, LIMD2, PARP14, MUC6, FCER1G, PSME2, NXPH4, REG3A, CXCL8, APOE, IFI44L, MX1, SERPINE1, CALB1, PLAU, PSMB9, SOCS3, IFI6, KRT7, IL1B, NNMT, BATF2, APOL2, PTGS2, LCK, SAA2, STAT1, MMP1, TNFSF9, REG1A, RAB27B, IFI44, HLA-DRB5, HLA-DRA, OAS3, SOCS1, COL3A1, WARS1, CTSL, AQP5, C1QB, CARD16, TRIM7, APOL1, BIRC3, COXFA4L2, CD3D, NLRC5, MT2A, ISG15, TGM2, CD74, CD109, DDX60, UBE2L6, GBP1, DMBT1, BCL2A1, EPSTI1, BST2, TNFAIP2, TYMP, TNNT1, LAPTM5, IFI16, RARRES1, ULBP2, XAF1, SRGN, SLC43A3, CXCL11
Column: cir-22-0283_supplementary_tables_suppst1-st16.xlsx-Supplementary_Table_1-GSE132465_Inflamed
Caption: Supplementary Tables S1-S16  Click here for additional data file

Genes (88): ISG20, ICAM1, OPTN, CXCR4, MUCL1, SPINK8, SOD2, HLA-DMA, CALML5, CHI3L1, FABP7, BIRC3, MMP7, FABP5, HLA-DPB1, CXCL3, TAP1, HLA-E, KYNU, C6orf15, CX3CL1, GBP2, SCPEP1, SAA1, PLAAT4, SOCS1, GABRP, KRT6B, HLA-B, DKK1, FDCSP, CYBA, SERPING1, TMEM176B, MALL, CXCL17, ELF5, HLA-DQB1, CLIC3, HLA-A, DUSP2, LCN2, B2M, RARRES1, SLPI, COTL1, C1S, TNFAIP2, HLA-DRB5, TYMP, HLA-DRB1, S100A2, HLA-DQA1, PSMB8, CD74, GBP1, LTF, STAT1, MFGE8, KRT81, PARP14, PLSCR1, HLA-C, S100A7, S100A9, CTSC, APOE, DEFB1, KRT5, CXCL13, CXCL1, PIGR, KRT16, TMEM45A, LY6D, WARS1, IRF1, PSMB9, S100A8, HLA-DPA1, HLA-DRA, SAA2, KLK6, IL32, MX1, HLA-F, CLCA2, TNFAIP3
Column: cir-22-0283_supplementary_tables_suppst1-st16.xlsx-Supplementary_Table_1-GSE176078_Inflamed
Caption: Supplementary Tables S1-S16  Click here for additional data file

Genes (92): MFSD2A, PPP1R1B, KLK11, TFF3, CLIC6, RIC3, ANKRD36C, NAPSA, CTSH, PBX1, SCGB3A1, C16orf89, ITGB8, HES6, PAEP, CRLF1, RNASE1, ATP11A, ERLN, B3GNT7, PIGR, AGR2, CLU, H4C3, NOVA1, HOXD1, SCIN, GDF15, CBR1, IRS2, HSD17B6, ZNF117, LRIG3, CPE, HPGD, FGG, KCNJ15, PCSK1N, FGL1, SLC34A2, TOX3, ACHE, PTPN13, MESP1, GOLT1A, IRX3, CLDN10, PNMA2, SMARCD3, AQP5, ADGRF5, C4BPA, PTN, SIPA1L2, AGR3, APOD, SLC16A7, ID4, PLAT, NUPR2, SLC22A31, PTGS2, ALPL, FOXJ1, LMO3, MTUS1, TUBB2B, SLC12A2, ARFGEF3, SFTPB, SPINK5, SELENBP1, MALL, BPIFB2, FAM3B, CDKL2, CLDN3, FOLR1, EPHX1, VSIG2, IRX2, MUC3A, GCNT3, TFCP2L1, NFIX, SORBS2, SHISA3, C1orf116, IL37, IGFBP2, SCGB3A2, DNAJC12
Column: cir-22-0283_supplementary_tables_suppst1-st16.xlsx-Supplementary_Table_1-GSE131907_Cold
Caption: Supplementary Tables S1-S16  Click here for additional data file

Genes (87): RASD2, PCSK1N, F10, VSTM2L, N4BP2L2, ZNF493, GALNT8, CXCL14, FGF19, FOLR1, SLC39A4, SMPX, PRSS33, HSPB3, SMAD9, CLDN10, WIF1, MYH7B, ARHGDIG, H2AC16, RIIAD1, NKD1, REN, H3C2, ACSL6, COL9A3, FAIM2, H3C1, SKIL, PLCB4, CKB, HMGCS2, TTR, H1-3, ANKRD36B, PNCK, MT3, LGR5, RGS13, CAPS, MACC1, RBP2, CALCA, WNT4, ARHGEF38, KCNC2, PCP4, FABP1, CTNNA2, HSPA2, A2ML1, URAD, H2BC18, VSIG2, SLC38A11, ASB4, HPN, TNNC2, MUC12, NPW, AXDND1, SLC26A2, SH2D6, ANKRD36C, CCDC144A, NTS, VGLL1, AKR1B10, H4C5, GPCPD1, ELAVL2, ATOH8, DEFB1, SLC14A1, PRAC1, NOTUM, WNT6, CES1, APOA2, H1-4, KISS1, HOXD11, ID1, PDIA2, H4C2, UPK3A, CDHR2
Column: cir-22-0283_supplementary_tables_suppst1-st16.xlsx-Supplementary_Table_1-GSE132465_Cold
Caption: Supplementary Tables S1-S16  Click here for additional data file

Genes (94): TMEM150C, PHGR1, GDAP1, ZNF703, NPW, PKIB, KIF12, AFF3, CMYA5, ACADSB, ARC, CAPN8, IRX2, CYBRD1, RAB11FIP1, SYTL2, NPY1R, ELP2, DNAJC12, BNIPL, SMIM22, SLC19A2, KCNK15, SCGB1D2, AGR3, GSTM3, PIP, GFRA1, RHOBTB3, PARD6B, TBC1D9, ERBB4, TCEAL3, PRR15, BMPR1B, ZG16B, FSIP1, SUSD3, GASK1B, SRARP, SEC14L2, SPTSSB, DCPH1, CPE, PHYHD1, NEK10, TFF1, RERG, PSD3, TNNT1, STEAP4, PGR, PRSS23, MRPS30, CA12, INPP4B, KLHDC9, TBX3, TTC6, SLC7A8, AZGP1, COX6C, FOXA1, PLAT, NTRK2, HSPA2, TCEAL1, GJA1, GDF15, AREG, SCUBE2, CYP4X1, TCEAL4, TSPAN1, MAGED2, SCGB3A1, HSPB8, IL6ST, ESR1, CCDC74A, RNASE4, CCDC170, MLPH, AGR2, DEGS2, SLC39A6, TFF3, ANKRD30A, STC2, NAT1, AKR7A3, SHISA2, GATA3, CCND1
Column: cir-22-0283_supplementary_tables_suppst1-st16.xlsx-Supplementary_Table_1-GSE176078_Cold
Caption: Supplementary Tables S1-S16  Click here for additional data file

Genes (1108): DYNLRB1, LRRC59, TPX2, ABHD14A, TMEM87A, DNAJC21, CCDC47, NIPBL, ACTG1, PKP3, CERS6, CCT4, SCP2, KLK11, CCNB1, SMAGP, C1R, CLPTM1L, PNISR, LARP6, BET1, RGS16, UBE2C, AQP3, EFEMP1, AHNAK, CXCL17, SF3B6, PLP2, SEC61G, SRM, CKLF, ITGB2, HIGD2A, MRPL15, CEBPB, SNRPB, DUSP4, YBX1, COTL1, DNTTIP1, RPL35, EIF1, CXCL14, SELENOP, BTG2, UPP1, PIGR, RGS14, RAB40B, GDF15, S100A8, PHGDH, LSR, COA8, IRF2BP2, MALL, ARID4B, MCTS1, LRRK2, TMEM183A, VDAC3, APP, SERINC2, DYNLT3, MB, PIP, TAF1D, AP3S1, SIGIRR, CXCL8, GPX4, CSTB, PEBP1, GADD45G, LRRC36, SYTL1, ARFGEF1, G0S2, NFKBIA, VDAC2, WFDC2, PCSK6, EDEM3, CLTC, MAF, CTSA, RPL36, COA3, PSENEN, APLP2, TIMP3, EPHX1, TPT1, KCNJ15, IER5L, RABAC1, MXD4, VSIG2, ATOSA, PIEZO1, SOD3, ELK4, STC2, MPG, DNAJC12, PPP2CB, APOL6, ACTN1, CTSH, SPTSSA, SCIN, CCT2, FGB, FOXA1, TMEM150C, RASSF10, NDUFS6, SYPL1, CNN3, SCGB2A1, TMEM45A, DNAJC3, ANG, UBE2E3, S100A13, MRPS34, TNFRSF12A, TRIM29, SLC4A4, FAM3D, HMGN1, NCCRP1, FCER1G, VIM, SLC6A14, HMGB1, TSPAN4, SIVA1, PLEKHA5, ABCC4, ERO1A, PKIB, CAPN8, FSCN1, SLC43A3, CKS2, CADPS2, MRPS6, FAM120A, NUBP2, NDUFB11, PHF20L1, NUDT21, SLC38A1, HMGB2, PSMA7, EID1, SEC11C, CANX, C1S, SLC40A1, VPS13C, PYGL, COXFA4L3, ISG15, HNRNPA3, S100A4, MUC3A, MZT2A, TSC22D3, SLIRP, KRT5, KIF9, ACTB, IGFBP2, RPL13, EGLN3, ADRM1, ERGIC3, APOL1, HSBP1, MBIP, CALD1, NABP1, PODN, SSR2, ARFGEF3, PPIB, GPR160, SACK1A, TAF3, HOXB9, EPAS1, CD81, CAPNS1, RPS24, RPL37, CLDN10, RALB, MPST, NOVA1, COL2A1, SAA2, BBLN, GPAT4, S100A11, KRT6A, ATP6V0E1, MMP1, BCL2L1, TUBB2A, PRDX2, GLRX3, HDGF, HPGD, SPINK1, PROM1, PSPH, ALDH1A2, RGS17, RPL23, IL32, PRR13, ARX, FGA, BNIP3L, FOLR1, STAT1, IFT57, CHPT1, GNG11, ASH1L, ERBB3, CDC123, CD99, MUC16, LANCL2, RALA, PTGS2, SLC2A1, NUDT16L1, HOXB4, DCBLD2, VAMP8, FLNA, COL17A1, SSU72, TK1, MCM7, STMN1, STARD10, KRT19, LMO7, RPL41, WARS1, EFCAB14, C19orf33, RNF130, SLC13A2, G3BP2, RPL21, TMEM59, SH2D4A, STOM, CA11, TENT5C, ACSL3, RBM17, AGRN, SEMA3C, COL6A1, C1QA, UBE2F, PRSS23, CLCF1, GGH, ASS1, SWAP70, BEX2, TCEA1, CRLF1, LY6K, TESC, TC2N, F3, ANXA1, ICAM1, CYB5A, RRM2, EMP3, ARPC1A, FAM20A, RBPMS, CSF3R, CDC20, RGS10, CTSE, RPL39, ATP1B1, NME1, PEG10, PLS3, ATF3, SDR16C5, GPRC5C, ADGRG1, HILPDA, CD63, GCSH, PSMB5, CEP15, PITX1, CDKN3, NSD3, SEL1L3, SAA1, PAX9, GPC1, CP, CDKN2A, LAPTM4B, ERLEC1, PARM1, TGM2, TM4SF1, MAP9, PSMC1, ATP11A, EIF6, HOXB6, APCDD1, RAD21, NRN1, RPL7, TMBIM1, SARAF, SMS, CLN8, RPL22, PDIA6, ECHDC2, IFI35, C2CD4A, PSME2, EEF1D, RPL19, GAPDH, SBSPON, ITGB1, C4BPA, NPC2, TMED2, UBE2V2, GADD45A, GALNT6, FTH1, ANXA2, SLPI, ASCC2, NKX2-8, EGFL7, CCL20, CENPN, LGALS1, RAB5IF, SPAG4, CRYZ, ERP29, HOXD1, ECI1, ARHGAP5, PPP2R5A, USP6NL, IL6ST, TOX3, ACTN4, TBCB, TCN1, MYADM, PLEC, HS3ST1, RCN1, RNASE1, NDUFA1, HES6, DAB2, CUTA, C12orf75, UNC13D, HSP90AA1, IER5, FGG, CDH2, RPS11, KDM5B, S100A6, SPRR1B, MGLL, FDFT1, BPTF, RPL31, LAPTM4A, CBR1, YPEL3, LAMB3, GBP2, C1QB, MPC2, CENPW, THBD, CEACAM5, MRPS17, NDN, NUPR2, TREM1, CA9, GOLGB1, CMTM8, IL20RB, AGPAT2, CCN1, EEF1B2, IFT22, AGR3, PFDN4, POLR2F, SEMA3B, RASEF, ZFAND5, HOXB3, MTUS1, TCIM, HBB, CD46, LMO3, RPL36AL, SLC5A3, NRP2, TRPS1, KLF6, AZGP1, NICOL1, C1orf21, KRT18, TUSC3, CPNE3, NOP10, AGR2, STXBP1, KRT15, PSMB2, PSCA, C11orf96, RPL26, MRPL13, CPEB4, RDH10, VTI1B, BAALC, TMED3, UGDH, UBR5, NDRG1, GOLM1, CAVIN1, FAM177A1, KRT17, RHOC, TMEM9, FGFBP1, EML4, SPINK5, MKI67, ITGA2, IRX3, ADK, SAT1, MYC, HECTD1, NDUFB10, GJB3, TPPP3, SRPX2, CAV1, CYSTM1, CTDSPL, RPS27A, MTHFD2, SEC63, SRRM2, ELL2, SCN9A, DPP7, WSB1, DBI, GSTZ1, ANGPTL4, FNIP2, FILIP1, CHMP1A, SHISA3, AKAP9, CCL2, PON3, CCNO, NQO1, COX7B, KRT10, IFI27, RPS16, HSP90B1, ATF4, RBM39, KPNA2, RPA3, CENPF, POLR2I, TNFAIP3, ATP5F1E, TFPI, CIT, DEFB1, UBA52, ZFTRAF1, ZFAND2A, KCNQ3, SLC12A2, HMGA1, JPT1, RBM42, EPS8, SCTR, PDLIM4, TRPM4, MSLN, RPL39L, PFKL, GLUL, MGST2, OCIAD1, SEPTIN7, TANC2, NUDT4, RBM47, ATP5F1A, TMEM176A, PSMB3, TUBA1B, TMED9, CHID1, SQSTM1, INPP4B, EIF4G2, IFITM3, CHURC1, CRIP2, RPL30, CST6, NPW, IFITM2, UGT2B11, NUSAP1, TOB1, CDK1, FYB1, H1-2, CD24, CASP4, ATP5MK, PRKAR1A, SOX2, CHCHD2, APRT, BPIFA1, TYROBP, RND3, FHL2, ENO1, ROMO1, SLC7A5, NET1, IGFBP5, TMA7, HACD3, SNRPC, ELAPOR1, TPM1, PLAUR, MYLIP, GSPT1, LCN2, MGST1, UBE2L3, FAU, SMAD5, FAM171A1, MT1F, AKR1C2, MRPL52, DNAAF11, SPCS1, OAZ2, CD68, SLC44A1, PCSK1N, S100A10, PAEP, HMGN2, LY6D, LPP, FXYD3, PLAAT4, H2BC8, DCTN6, KLK6, GCNT3, PLIN3, SLC3A2, LSM1, KCNN4, TMEM125, ITGA3, SH3BGRL3, MT2A, GGCT, HSD17B6, IL13RA1, NELFE, DUSP5, RPL36A, VSTM2L, NKX2-1, HAGH, NPEPPS, EMP1, LYN, ESPN, HOXB2, ODC1, COX14, CFAP251, NME4, TM7SF2, ANXA11, ADGRF5, SNRPF, JUP, CTSS, FCGRT, SFN, MRPL36, NUCB2, RPL28, SLC30A9, BCAT1, QPRT, SEC61B, MARCKSL1, RAB2A, IER2, CRABP2, PLPP5, DCXR, FSTL3, TUBA1A, ZNF664, CT83, RHOD, CCT5, PLIN2, DHRS3, IFI6, AKR1C1, SCGB3A1, TMEM150A, FOXP1, HMGN3, PGM2L1, ATP6AP1, GOLT1A, NAPRT, MED10, PPP1R1B, CCPG1, NME3, MLEC, CLU, CCT6A, TXNRD1, IRF1, TUBA4A, ACHE, CERS2, SRGN, MYL12A, SUGT1, MRPL40, RPS17, PRMT1, CCNI, KIAA1671, TPM4, RPL12, CYBA, CTSD, CAMK1D, GDI2, TMEM205, SNRPG, RARRES1, CARD16, PLAU, SNRPB2, ABL2, EIF2S1, PTTG1, ZNHIT1, UFM1, SNRNP25, PFDN2, FKBP3, BPIFB2, PTMA, NUDT1, GATA3, UBE2K, BEX3, RBCK1, GPR87, EGFR, FGL1, SCD, NDUFB9, PYCR1, C9orf152, ATP5F1C, SDF2L1, SPCS2, LIMA1, TCF25, FXYD5, POMP, EREG, KRT16, PIM1, KRT8, HIPK2, ALPL, FAM13A, FBXO32, TMPRSS11E, XBP1, EBAG9, MX1, BACE2, SDC2, APOC1, VCAN, ST3GAL5, BIRC3, PTMS, RPLP2, IL18, SMC4, HES4, YWHAQ, ID1, PPDPF, ABCC3, RPS10, TMEM141, DTYMK, RPL38, HNRNPC, ATF7, KIN, ELK3, SLC7A2, IFIT3, DDX18, DDX5, AK1, SMCO4, PRSS22, GOLPH3, LDHA, SNCG, SLC26A2, LGALS3, AUTS2, HSD17B11, EFHD2, BAMBI, SPRY1, RAP1GAP, MMP7, ID4, S100A16, YWHAZ, UBE2T, LYPD3, RPL37A, LSM5, SIPA1L2, TTC39A, RPL13A, TMSB10, TPRKB, PCLAF, MT1X, CLINT1, SFTPA2, ARL4A, APEX1, TMEM243, COX4I1, TFF1, CRIP1, SLX9, MT1E, ANXA3, S100A14, MLPH, ARIH1, PTN, SMIM30, COX6B1, SCFD1, ECM1, NPDC1, TSPAN8, S100A2, OSBPL8, SERPINB1, RPL24, DERL1, CEACAM6, SCARB2, IMPA2, GCLC, MTDH, MUC5B, IQGAP2, PRDX1, EPHX2, NDUFB1, FAM3C, CCL4, RAC3, ETV1, RPL27, SPP1, LAMC2, S100P, FNTA, TSPAN13, CDKL2, SULT1A1, RPL17, BTF3, UXT, CFLAR, CIAO2B, FBXO2, PALLD, RBIS, PDCD5, CDH3, RSBN1L, GTF3C6, SMIM14, PCP4L1, VEGFA, CKS1B, DDIT4, PRELID3B, TMEM45B, FUCA1, PNMA2, MSMB, PSMB9, STOML2, CD59, CCT7, LMAN2, COL1A1, CELF2, KRT7, CFDP1, SULT2B1, JTB, APBA2, SQOR, C16orf89, PGAM1, PCM1, CAVIN3, C3, SELENBP1, EPDR1, PDZK1IP1, PCMTD1, FN1, ENSA, ATG12, PTPN13, DUSP6, WFDC3, PSMC6, RPS29, FOSL2, TINAGL1, ATP5MJ, EIF3D, BIRC5, DSP, SCG5, SLFN5, EMC3, ADIRF, CH25H, MYH9, CTSV, DST, PPP2R3C, COMMD7, JUN, DEPP1, LOXL1, HPRT1, SELENOW, SFTPA1, SFTPC, TMED10, IL37, TUBA1C, AREG, RPS21, PLSCR1, CEBPD, RHOBTB3, HSPB1, ASRGL1, PALS2, CDC50A, CREB3L1, STRN3, AIM2, ST6GALNAC1, TYMP, NFIA, CPNE1, COL6A2, GPAA1, SCAND1, ARHGAP29, UFC1, BIK, DSC2, AQP5, MTA1, CDA, DAD1, ANKRD37, RASD1, SMARCD3, HIP1, CTSF, TMEM59L, TFF3, NRBP2, DNAJC15, BOLA3, EMP2, R3HCC1, EIF5A, GNA15, AHNAK2, MUC1, OLA1, SLC34A2, TMX4, CAV2, FTL, PDXK, BLVRA, ZKSCAN1, CYBRD1, NUDT5, RNF170, KAT6A, CCDC85B, RNF19A, CLDN3, RHOF, PTTG1IP, C12orf57, EGR1, FAM3B, RPL18A, ERICH1, SNX3, UBE2S, GPRC5A, SMIM19, CCDC25, LYPLA1, HMGB3, HOOK3, PDLIM2, SHISAL2B, DHX29, ALCAM, FIS1, CKB, FUOM, NDUFB4, MID1IP1, RALGAPA2, TSTD1, NFIX, ARLN, ARGLU1, COMMD5, AKR1C3, VOPP1, SNRPN, PAPSS2, MGP, ARHGDIB, PRPF6, NCOA7, CXCL1, EIF2S2, NUPR1, PXMP2, SLC39A8, TMC5, TPD52L2, GUCY1A1, ELF3, SFTPB, AP1S1, TNFAIP2, SYT8, ALDH2, MBOAT2, CD163L1, CTHRC1, ADAM28, LMNA, PERP, CCND1, NAMPT, EIF5B, ZFP36L1, LAMA5, PMEPA1, MAP1LC3A, GBP1, TOP2A, ITGB4, SLC60A1, TMEM62, COMMD6, SPINT2, TNNC2, LDHB, LIMCH1, SCOC, CYC1, SPDEF, TGFBI, KLF4, CDH11, BTG1, TIMP1, NINJ1, PFKP, CTSC, FBXO25, GLRX, PMAIP1, SPATS2L, NDUFS5, SUMO3, DPYSL2, CPD, SUMF2, SMIM31, DSG2, ERG28, ASAH1, SLC25A37, GSTP1, PDIA3, LAPTM5, LY6E, TFPI2, EPSTI1, TMEM176B, CD47, COMTD1, FOSL1, COMT, DMAC1, CCNB2
Column: cir-22-0283_supplementary_tables_suppst1-st16.xlsx-Supplementary_Table_2-ID
Caption: Supplementary Tables S1-S16  Click here for additional data file

Genes (1121): PSMB2, ITGB2, TREM1, DCXR, ACSL3, CHID1, OAZ2, VSTM2L, PGM2L1, UGDH, KCNQ3, MRPL36, PIM1, TPM4, TSC22D3, GJB3, APRT, NRP2, RPL36AL, BEX2, TBCB, AGRN, MMP1, RASEF, LY6K, COMTD1, AZGP1, HBB, RBCK1, BOLA3, CIT, TMEM45B, LRRK2, SLC30A9, PROM1, CDH3, ADAM28, IER5, PSMC6, TSTD1, EGFR, RNF19A, EIF5A, SEMA3C, PHLDA2, NRBP2, CHPT1, CRYZ, ECM1, COA8, PLP2, BNIP3L, HAGH, TUBA1A, RBM42, GDF15, COTL1, G3BP2, IFITM3, JTB, CDC50A, SELENBP1, IFITM2, TUSC3, SLC43A3, TYROBP, RPS10, ZFAND2A, RGS16, FGL1, SMARCD3, CRABP2, C2CD4A, TUBB2A, ATP6V0E1, SEC11C, EMP1, PTTG1IP, STOML2, NDUFB4, HPRT1, CNN3, COL17A1, DSC2, FTH1, NAMPT, ITGB4, MUC16, ARIH1, FAM3B, SFTPA1, C12orf57, TMEM183A, ARX, SFN, PMAIP1, UFM1, PEG10, HOXB2, RPS29, RPL37A, ADK, G0S2, NDN, RPL30, HLA-A, CLN8, HSP90B1, EIF4G2, CIAO2B, CCNB2, PRELID3B, YWHAQ, SF3B6, PEBP1, EMP2, ERGIC3, MYC, PLAAT4, PLA2G10, RBPMS, PFDN4, FKBP3, EREG, C1QB, SSR2, COMMD6, CRIP2, MRPS34, BTF3, FAM20A, S100A6, CKLF, C9orf152, KRT8, MSMB, SH2D4A, TUBA4A, PSMA7, RALGAPA2, AGR2, RBM47, QPRT, SUMO3, PLIN3, NME3, F3, EIF2S1, ERP29, RALB, UBE2V2, CEACAM5, MT-ND4L, EPHX2, BPIFA1, CALD1, PTN, NDUFB10, CD59, LARP6, RPL13, SMDT1, TMEM141, RPL37, TAF3, FGA, TUBA1B, MTUS1, SLFN5, TIMP3, EFCAB14, ID4, VEGFA, NELFE, GNA15, FUCA1, CCT7, MRPL13, ERBB3, NCOA7, ST3GAL5, TMEM59, SH3BGRL3, PAEP, ALDH2, CHCHD10, YPEL3, DNAJC15, SMCO4, CCNB1, SLPI, BCL2L1, ANXA11, HSD17B6, COL6A2, PPP2R5A, EPAS1, THBD, TM4SF1, EMC3, PSMB3, S100A14, PPP1R1B, ITGA3, LSM5, ASH1L, OLA1, MAP9, TMEM9, PDIA3, PFKP, SUGT1, LRRC59, FAM3D, TMEM87A, GALNT6, PDXK, CLINT1, BAMBI, PLEKHA5, ELK3, ATG12, PPP2CB, SYT8, MT1F, CRLF1, CPD, RND3, AKAP9, FAM13A, SBSPON, SARAF, IL32, HLA-B, ABCC4, TMA7, DST, ABCC3, FOXA1, ADGRF5, CTDSPL, C1R, SPRY1, SLC7A2, IGFBP5, CD68, SNRPB2, FBXO25, RPL28, SYPL1, BLVRA, FSTL3, SNRPB, PPDPF, MUC5B, SMIM14, S100A8, HIPK2, SFTPA2, GLUL, KLF4, GPAT4, RBM39, CAPN8, LRRC36, CAPNS1, SSU72, C11orf96, CXCL17, SMIM19, FILIP1, APOL6, VTI1B, EEF1D, MB, ATF7, LAPTM4B, BPTF, PSENEN, MMP7, LYPD3, AGR3, DDIT4, BBLN, YBX1, HLA-F, RALA, TMEM125, NME4, ARHGAP29, DUSP6, CKS2, PCSK6, ZNF664, PTMS, AGPAT2, UXT, FUOM, CEACAM6, CHMP1A, TFPI2, SPRR1B, ZG16B, NDUFB1, LSR, SULT1A1, HOXD1, CERS6, ARHGAP5, IQGAP2, SDR16C5, MYLIP, PIP, GAPDH, STC2, UBE2C, FN1, LIMCH1, CTSS, CDH2, TMED2, NRN1, CFLAR, NUDT21, TSPAN4, HOXB6, RPS25, GBP2, PRDX2, SQSTM1, SCD, COX14, NOP10, TFF1, NQO1, TANC2, EPS8, RNASE1, WFDC3, TGM2, CP, STMN1, SPTSSA, PSMB8, STAT1, HMGN2, MRPL52, GLRX3, CCNI, TINAGL1, APLP2, PTMA, LDHA, GADD45G, CSF3R, PCP4L1, TOB1, CTSD, NME1, ABHD14A, ATP11A, RSBN1L, NCCRP1, ERICH1, GOLT1A, KPNA2, PON3, MYADM, RASSF7, SPATS2L, EPHX1, ARL4A, CLTC, DPP7, TUBB, CERS2, COA3, IER3, SMAGP, SEC61G, TMEM176B, HNRNPA3, FBXO32, INPP4B, RARRES1, DAD1, HNRNPC, RPL7, PLAUR, COXFA4L3, RHOBTB3, HPGD, ST6GALNAC1, RPL19, TSPAN13, RPLP2, ASCC2, HS3ST1, GOLM1, RPL22, HSD17B11, CT83, FAM3C, ECI1, STRN3, NET1, PDLIM4, RBM17, APOC1, KRT6A, GSTZ1, UNC13D, FHL2, RBIS, ELAPOR1, CD46, TMEM176A, SDC2, RPL31, ADI1, CANX, ADGRG1, EPDR1, SAA1, CSTB, CXCL8, DDX18, NUDT16L1, SYTL1, SCGB2A1, SAT1, DCTN6, PKIB, LAMC2, IL20RB, EPSTI1, LPCAT1, KCNJ15, PDCD5, LGALS3, GPX4, SLC3A2, SLC12A2, PARM1, DNTTIP1, ANKRD37, PMEPA1, RPL12, CD81, PLIN2, EGR1, HOXB4, IFI35, PITX1, IRX3, SHISA3, CLCF1, VOPP1, PHF20L1, CTSA, SMAD5, CENPW, ODC1, NKX2-8, SERPINB1, FTL, ASAH1, UBE2F, DNAJC12, RAP1GAP, C19orf33, ZFP36L1, EGLN3, RPL36A, CKB, PAX9, CTHRC1, FXYD3, STOM, TM7SF2, MAP1LC3A, HES4, IFI27, RAB2A, S100A16, SMC4, DHRS3, PODN, FGB, SLC26A2, TMEM62, FNTA, JUP, TPX2, VSIG2, AK1, PIEZO1, HMGB3, CELF2, SCGB3A1, ZNHIT1, TNFRSF12A, TPPP3, FCGRT, CH25H, SNRNP25, HILPDA, LY6E, TSPAN8, CCT2, GBP1, EIF6, NDUFS5, LSM1, MZT2A, NFKBIA, MROH6, DYNLRB1, BIRC3, PHGDH, ARFGEF1, MLEC, ARHGDIB, MT-CO3, RPS17, CD163L1, UBE2S, KRT10, PRSS22, FSCN1, KIF9, MGLL, GDI2, NUDT5, TMSB10, YWHAZ, UBE2K, COX7B, CDKN3, CARD16, ALCAM, SLC40A1, EID1, SCAND1, MPG, MYH9, MALL, CYSTM1, TNNC2, RPL26, NINJ1, ID1, PLEC, CYBA, MT1X, S100A13, SWAP70, SRRM2, RASSF10, BAALC, AQP3, ASS1, MED10, RPS18, RPL21, CDKL2, CCT5, SEL1L3, SCTR, TGFBI, HMGB2, LAMA5, CUTA, SRGN, PLS3, MTA1, COMMD7, FOLR1, CDC123, SLC34A2, NDUFB11, PALLD, TMED10, POLR2F, CFDP1, NOVA1, DUSP4, MTHFD2, CLDN10, FXYD5, BTG1, KIN, CAV2, CCN1, COX4I1, SNX3, C1S, CYB5A, APBA2, CDC20, TPD52L2, MYL12A, APCDD1, ICAM1, MPST, NIPBL, ANXA2, FCER1G, AHNAK, PYCR1, ERLEC1, TYMP, HSPB1, AP3S1, HSP90AA1, CCDC85B, CENPN, KLK11, C4BPA, GATA3, C12orf75, EFEMP1, LMO7, EEF1B2, NFIX, ACTN1, NUSAP1, BPIFB2, BIRC5, TCF25, IL18, RABAC1, DNAJC3, SPDEF, EIF1, TOX3, STARD10, CCDC25, AUTS2, PUF60, EIF5B, VIM, PRPF6, MX1, SCARB2, ENSA, TOP2A, COL6A1, RPL39, S100P, RPL18A, TK1, PXMP2, RPL38, MUC3A, SLC13A2, TTC39A, NKX2-1, EIF3D, LGALS1, SCIN, CCL2, DDX5, TRIM29, SLC6A14, TNFAIP2, PFKL, DYNLT3, LGALS4, FGG, CA11, ARFGEF3, LRIG1, TMC5, C1orf21, EFHD2, APOL1, IL6ST, CCT4, PLPP5, SLC44A4, SAA2, GSTP1, WFDC2, IMPA2, RNF130, NICOL1, MGST2, ECHDC2, MUC1, FDFT1, MLPH, SNRPF, CCDC47, IER5L, ABL2, STXBP1, CST6, ACHE, PERP, GOLPH3, CENPF, KDM5B, AQP5, TFPI, AIM2, ESPN, LMNA, PLSCR1, PRR13, PTTG1, IL37, SIVA1, SEC61B, PDLIM2, PADI1, AKR1C2, MCM7, IFT22, BIK, DCBLD2, PSME2, PKP3, LIMA1, PPP2R3C, CA9, HMGN1, BCAT1, CDK1, ATF4, KIAA1671, GGCT, GNG11, NUDT1, POLR2I, GCLC, MTDH, MAF, BET1, H1-2, PAPSS2, FOSL2, ARGLU1, SNRPN, SPP1, PCM1, CD24, TMEM205, OSBPL8, FOXP1, SPINK5, CADPS2, CPNE3, RHOC, GPAA1, PTGS2, ZKSCAN1, COX6B1, RGS14, DERL1, FNIP2, CLDN3, PYGL, CREB3L1, LAPTM4A, HLA-C, APP, SERPINA1, ELL2, CTSC, CD47, LAPTM5, AHNAK2, SLX9, B2M, HLA-E, UBE2L3, VPS13C, CMTM8, DDT, SUMF2, SDF2L1, ALPL, CCPG1, DEFB1, RPL39L, ERO1A, TMPRSS11E, NABP1, FBXO2, LCN2, GCNT3, ADRM1, MUC4, RPS27A, DNAJC21, NAPRT, SACK1A, MRPL40, NPW, ADIRF, CEP15, GLRX, TFF3, UPP1, ATF3, FAU, RHOD, ARLN, LOXL1, CTSV, HIGD2A, KAT6A, IFT57, LDHB, VDAC3, RGS17, DBI, MXD4, PSMC1, CRYM, JUN, RPA3, RDH10, TAF1D, AKR1C3, RAC3, ELF3, TPT1, CPNE1, CFAP251, ANG, HLA-G, SLC2A1, ZFTRAF1, KRT15, MT-ATP6, HMGB1, TXNRD1, PDZK1IP1, EGFL7, PCSK1N, FAM177A1, CEBPB, EDEM3, TPM1, PPIB, HECTD1, UBE2T, LY6D, VAMP8, EBAG9, RASD1, ITGB1, ARID4B, CCL3, CHCHD2, KLK6, R3HCC1, CCT6A, DNAAF11, LYN, RPS16, CCND1, PIGR, RPS11, AKR1C1, NPEPPS, SLC38A1, NUDT4, UFC1, KCNN4, PSCA, UBE2E3, SPINT2, RHOF, CDKN2A, TESC, RPL41, ACTB, TCN1, ANXA1, RPS24, MBIP, IL13RA1, RPL36, SLC7A5, CCL4, HSBP1, SCN9A, SERINC2, MCTS1, SPINK1, PRSS23, SFTPC, PNMA2, ACTG1, RNF170, C1QA, CRIP1, MKI67, RCN1, SCP2, NPC2, CCNO, PTPN13, PFDN2, COL1A1, SOX2, NUPR1, SLC5A3, TCEA1, IER2, S100A4, ALDH1A2, TAP1, KRT5, SEC63, GPRC5C, TMBIM1, MARCKSL1, TPRKB, S100A11, ENO1, MSLN, COL2A1, CAV1, SCOC, MRPS17, BTG2, RAD21, XBP1, ATOSA, SRM, NUCB2, TMEM150A, CLU, ATP6AP1, ITGA2, KRT7, GSPT1, WARS1, RPL13A, TMEM243, LMO3, BACE2, ROMO1, USP6NL, VCAN, HIP1, GPR160, SCG5, PDIA6, SLC44A1, MT2A, PLAU, HSPA1A, ISG15, TRPM4, ACTN4, APEX1, AREG, TC2N, MT1E, SRPX2, SNCG, CKS1B, CCL20, CDH11, ID3, KRT16, NFIA, RAB40B, SPAG4, ETV1, HMGN3, HMGA1, MPC2, GADD45A, FOSL1, DSP, DSG2, DHX29, SCFD1, RPL23, PCMTD1, CABIN1, DAB2, CDA, SIGIRR, NBL1, CPEB4, MGST1, IFIT3, CYBRD1, CTSE, TMEM59L, SLC4A4, FBL, PSMB5, LAMB3, EMP3, ASRGL1, TRPS1, SNRPG, CYC1, FLNA, RRM2, SLIRP, TMEM45A, TMED9, CAMK1D, TMED3, CD99, MGP, PSMB9, RPS21, FAM120A, RPL24, LPP, RGS10, FAM171A1, TMX4, UBA52, PNISR, DUSP5, NDUFS6, SEMA3B, UBR5, CEBPD, CBR1, EIF2S2, MT-CYB, PGAM1, HOXB9, MBOAT2, TAPBP, MRPS6, COMMD5, RPL35, RPL27, C16orf89, GPRC5A, S100A10, NPDC1, HACD3, ANXA3, FGFBP1, KRT19, GOLGB1, GGH, COMT, GTF3C6, HDGF, TUBA1C, CTSH, SOD3, KLF6, LYPLA1, KRT17, RPL17, HOOK3, CTSF, ANGPTL4, CASP4, FIS1, IFI6, TNFAIP3, NDUFB9, AP1S1, GPR87, CD63, ZFAND5, GPC1, NDUFA1, PRKAR1A, SIPA1L2, UGT2B11, CLPTM1L, SULT2B1, CXCL1, MID1IP1, LMAN2, WSB1, VDAC2, CHURC1, MRPL15, SLC25A37, ARPC1A, NUBP2, IGFBP2, IRF1, PRDX1, HOXB3, TIMP1, IRF2BP2, NDRG1, ELK4, SFTPB, SLC39A8, C3, NUPR2, TMEM150C, KRT18, SNRPC, S100A2, GCSH, HES6, SMS, PRMT1, OCIAD1, ATP1B1, PSPH, SPCS2, POMP, LANCL2, SPCS1, EML4, DPYSL2, DTYMK, CXCL14
Column: cir-22-0283_supplementary_tables_suppst1-st16.xlsx-Supplementary_Table_2-Gene
Caption: Supplementary Tables S1-S16  Click here for additional data file

Genes (597): TSPAN8, C3, CTSK, NOP10, BEX3, GJA1, ANXA2, JPT1, PHLDA1, PPIB, AP2S1, GSTO1, BMP1, CXCL8, IFITM2, ACP5, MACF1, RPS15A, NECTIN2, ENO1, ADIRF, COL12A1, ATP1B3, SFRP2, NDUFS6, TIMP1, CKB, CYBA, NNMT, COL1A1, PRNP, LEFTY2, ESAM, LSAMP, TMSB10, CALR, PMP22, ANKH, PNISR, HIF1A, DST, GNG11, EIF2S2, RGCC, CLEC14A, NFIA, RAMP2, COL11A1, VAMP2, AURKAIP1, SELENOP, SH3BGRL3, DUSP23, MYL9, P4HB, HSD17B11, RPL34, COX7A2, COL3A1, ALDH2, ARPC1A, FRMD4B, MXRA5, ITGA8, PLAC9, CXCL1, IGFBP3, COL5A2, LMCD1, RND3, DIO2, PSMB9, MAP4K4, SRSF7, RPLP2, PABPC1, ARHGAP29, SNRPG, CFD, RCN3, ITM2C, TPI1, PPP1R15A, RPL36, RERG, RPL31, GPX3, MMP2, CIB1, BAX, IGFBP2, ATP6V0B, CNPY2, TOMM7, C12orf75, ITGA5, FXYD1, GOLM1, CHRDL1, CISD1, WIPI1, ADAMTS8, KRT19, ACTN4, FHL1, LAMTOR2, NPM1, PGK1, ATP5F1E, MAP3K7CL, MAL, SLC16A3, SUSD2, CD63, AOC3, POSTN, RPL38, CTSB, PSMB5, AHNAK, BASP1, COL5A1, RHOC, GAS6, TM4SF1, MOXD1, FSTL1, TXNDC17, LIMCH1, OMG, ACTB, IER2, MYLIP, SERF2, PRDX5, CALU, HTRA1, ADH1B, RAB11A, PBX1, SGCA, SULF2, SLC2A3, TMEM176B, BTG1, THBS2, FKBP10, ARL6IP5, NFIC, CHN1, MMP23B, SULF1, SKAP2, COXFA4L3, RNASEH2C, PLXDC2, UQCR11, IFI44L, HSPE1, EIF3L, NFKBIZ, PTCH1, ALDOA, S100A16, RPL21, CAMK2N1, LGALS3BP, SERPINE1, F3, EGFL7, STRA6, CCL21, CCNL1, RPS27L, GNG5, JCHAIN, GPC3, COL1A2, CYBRD1, OST4, GDF15, IFT20, ETV1, PRELID1, ID2, TMED3, DEPP1, RHOBTB3, PIK3R1, FABP5, IFITM3, BBLN, TPT1, COL4A2, APRT, LUM, RPL11, TCIM, SPHK1, SDC1, SERPINH1, TMEM119, CST1, GMFG, CCNI, JUN, IGFBP4, SEC61G, MRPL17, S100A13, CPXM1, ZIC1, HSPB1, MAMDC2, S100A9, TFPI, THY1, INMT, RPS10, COTL1, TBX2, MAOB, PDLIM7, EPB41L2, CCDC102B, G0S2, RPS27A, SRPX2, S100A11, PLOD1, FBXO32, SEC61B, AGR2, TNFSF13B, SGK1, PERP, PXDN, RABAC1, ANGPT2, PLAU, ECRG4, EIF3E, BMP5, CEBPD, PRDX4, MMP14, RPL17, NR3C1, NUPR1, CELF2, RAMP1, RSL24D1, SAA1, PON2, CLTB, CIRBP, EIF4EBP1, TPM2, CTHRC1, RGN, LMO4, RPS8, HIGD1B, ABCA6, MEOX2, RAMP3, TMT1A, TPM4, PFN1, GLRX, ZYX, PSMA7, DPYSL2, POMP, FXYD6, FBLN5, HINT1, EIF4A2, TRIAP1, FAM20A, ISG15, PDK4, IFI6, SSR4, MYL6, CFH, ITIH5, CD151, SERPING1, TFPI2, LBH, EIF4B, NUCKS1, ST3GAL4, PNRC1, RPL9, SOCS3, VIM, HSD11B1, VCAN, TNFAIP6, RPS21, RPL41, DNAJB1, FOSB, PLOD2, CXCL6, KDELR3, ATP6V0E1, C1orf122, RNF7, TUBA1C, PLEKHH2, ROBO2, NAP1L1, NPNT, TCF21, TMEM98, ALDH1A1, ARPC1B, COX6A1, RPS26, TNXB, OAZ1, RPL30, GADD45G, CALD1, GADD45A, MIF, TMED9, RPL22L1, NAA38, PDLIM1, TACC1, LDHA, FGFR4, ITM2A, MGP, PKM, IGFBP7, KRT10, TINAGL1, ARPC2, MYH10, RAC1, DAAM1, MRPL36, MYDGF, FXYD5, IRF1, CLDN11, HSP90B1, TXNIP, ABCA8, TAGLN2, FHL2, FOS, SCGB1A1, ELN, PPP1R14A, PROCR, HNRNPA1, GUK1, GEM, CD82, LTBP1, CNBP, AQP1, ELOB, NR2F1, ABI3BP, HOPX, C1QTNF7, SPTBN1, LTBP4, HMGN2, GYPC, WFDC2, RCN1, CKAP4, FN1, ANAPC11, INTS6, CTSS, FBLN1, RRAD, LAMTOR5, ZNF106, PHPT1, IFI27, CES1, ZMAT3, VKORC1, KCTD12, PECAM1, TPSB2, SAMD11, PLIN3, IFITM1, RAB31, CLEC11A, EPAS1, CYP1B1, TXN, CTSF, APLP2, ADAMTSL2, GADD45B, TRAPPC1, SMOC2, NDUFS5, PAPPA, NOP53, FGF7, KRT8, FMO2, FTH1, NFIB, ZFP36L2, COL18A1, LITAF, YIF1A, VEGFD, FUS, DNAJC15, FKBP11, MFGE8, GDF10, MRPL51, COL4A1, EPHX1, PSMD8, C7, SHISA3, NICOL1, WDR1, PDPN, PGAM1, SDC2, SPARC, CYGB, MRPL41, CD74, SCN7A, SCAND1, ATP5MC3, KRT17, RGS1, RPS27, REXO2, VMP1, CRABP2, RPS13, TAGLN, GMDS, SPRY1, GJB2, SPINT2, ANGPTL4, NDUFA12, MMP11, GSN, ZFP36, TMEM176A, IGFL2, PRSS23, COL14A1, VAMP5, PTGDS, ZFP36L1, RAN, S100A4, KLF4, CCBE1, RPL26, MT1X, GPX1, IKBIP, LTBP2, RPS12, CD52, MAP1B, SFTPC, MYH9, RPS20, HSPA8, TIMM13, ATOX1, MARCKSL1, NME1, NDUFS8, CFL1, RPL23A, IGFBP6, COX5B, SSR3, FKBP1A, FAU, CSRP1, DYNLT1, ANGPT1, EEF1A1, MFAP4, FAP, RBMS3, CD59, A2M, KRT7, DCN, DPT, INHBA, AP2M1, LY6E, SRM, GSTM5, RUNX1T1, OSTC, SOD3, TGFBI, RPS19, COX5A, NDUFAF8, ARPC3, POLR2L, BTG2, CAST, C1S, LOXL2, TSPO, RNASE1, SEC62, CERCAM, UQCRQ, MAFB, DERL3, RPL35A, BIRC3, ADAM12, GGT5, PLPP3, FEZ1, LGALS1, HLA-DRA, ECSCR, NFIX, ARF4, KRT18, BST2, PLAUR, MANF, MYL12A, NRP1, MYADM, RPS4Y1, SPARCL1, PTGER4, DKK3, ISLR, CXCR4, CD302, BCAM, GPX8, TNFRSF12A, CCL19, ZEB2, LGALS3, NAA10, EPS8, PPP1R14B, PDLIM4, F10, SLC40A1, HSPB8, RPL5, BSG, KANK2, TMEM208, KDELR2, SPP1, TNFSF10, GOLIM4, RPL22, PIEZO2, RBMX, NDRG2, RPL37, JUNB, GPM6B, EGR1, TGM2, SCGB3A2, CD248, KLF6, PRELP, PSMB3, GAPDH, SLIT2
Column: cir-22-0283_supplementary_tables_suppst1-st16.xlsx-Supplementary_Table_3-ID
Caption: Supplementary Tables S1-S16  Click here for additional data file

Paper: PMC10236149 (part 1 of 5)
